Paper: PMC7493410
Source: Rummagene, which extracts columns of genes from supplementary tables. Genes are given as human symbols even where the study used another organism, and not in the table's order.

Column: v1.xml-Table-2-Gene
Genes (13): CBL, CEBPA, CSF3R, DNMT3A, JAK2, NF1, PTPN11, RUNX1, SETBP1, SF3B1, SRSF2, U2AF1, ZRSR2
